Paper: PMC9253007
Source: Rummagene, which extracts columns of genes from supplementary tables. Genes are given as human symbols even where the study used another organism, and not in the table's order.

Column: 42003_2022_3598_MOESM4_ESM.xlsx-Figure_2-Figure_2b
Caption: Supplementary Data 1
Genes (19): PIK3CA, CEBPA, BRCA1, MET, LRP1B, KMT2D, FGFR1, SUZ12, NSD1, KRAS, ALK, ERBB2, HRAS, JAK2, RUNX1, MTOR, KIT, AKT1, ERBB3
